Paper: PMC7982650 (part 13 of 45)
Source: Rummagene, which extracts columns of genes from supplementary tables. Genes are given as human symbols even where the study used another organism, and not in the table's order.

Column: Data_Sheet_2.xlsx-Table_S5-Unnamed_9
Caption: (Ishigaki et al., 2020). The details of the two GWAS data are provided in **Supplementary Table 1**  Click here for additional data file
Genes (1600): ABCA7, ABCB1, ABCB9, ABHD11, ABHD12, ABHD14A, ABHD15, ABRACL, ACAD10, ACAD8, ACADS, ACAP1, ACBD3, ACBD5, ACKR1, ACKR5, ACOX3, ACOXL, ACP1, ACSF3, ACSS1, ACTL10, ACTR1B, ACTRT3, ADA2, ADAM19, ADAM28, ADAP1, ADCK1, ADCY7, ADGRG5, ADNP, ADSS2, AHI1, AIFM3, AIM2, AKAP13, AKAP19, AKAP5, AKAP9, AKNA, AKR1B1, ALDH18A1, ALDH1L2, ALG1, ALKBH7, ALOX5AP, ALPK2, AMIGO2, AMPD1, ANAPC1, ANAPC16, ANAPC5, ANKDD1A, ANKRD12, ANKRD13D, ANKRD17, ANKRD28, ANKRD36, ANKRD36C, ANKRD37, ANKRD40, ANKRD44, ANKS3, ANP32E, AP1G1, AP3M2, APOBEC3C, APOBEC3F, APOBEC3G, APOL1, APRT, APTX, AQP3, AREG, ARFGAP3, ARHGAP11A, ARHGAP26, ARHGAP30, ARHGAP9, ARID3B, ARID5B, ARL16, ARL5A, ARL6IP4, ARMC10, ARPC5L, ASB8, ASH1L, ASNS, ASNSD1, ASPHD2, ATAD3C, ATF4, ATG101, ATG3, ATOSA, ATP13A1, ATP8A1, ATP8B2, ATXN7L3B, AURKB, AZI2, B2M, B3GAT3, B4GALT7, B9D1, BABAM1, BACH2, BAD, BAG3, BAG5, BAK1, BANK1, BASP1, BATF, BBIP1, BBS4, BCAS4, BCAT2, BCL10, BCL11B, BCL2, BCL2L11, BHLHE41, BICDL1, BID, BIK, BIN2, BIRC3, BIRC6, BIVM, BLM, BLNK, BLOC1S4, BLTP1, BMI1, BPGM, BRCA2, BRD8, BRD9, BRSK1, BTG1, BTG2, BTG3, BUB1B, BUB3, BUD31, C11orf21, C12orf43, C12orf75, C15orf61, C16orf54, C17orf67, C19orf38, C1orf50, C6orf120, CAAP1, CACYBP, CAPN5, CARD19, CARNMT1, CASP10, CASS4, CAST, CATSPERG, CCAR1, CCDC112, CCDC137, CCDC144A, CCDC167, CCDC184, CCDC186, CCDC51, CCDC59, CCDC69, CCDC7, CCDC88C, CCL21, CCM2, CCN2, CCND2, CCNDBP1, CCNF, CCNH, CCNK, CCNYL1, CCR10, CCR2, CCR7, CD160, CD180, CD19, CD1D, CD2, CD200R1, CD244, CD27, CD320, CD37, CD38, CD3D, CD44, CD48, CD5, CD52, CD53, CD69, CD7, CD70, CD79A, CD79B, CD8A, CD8B, CD96, CDC20B, CDC34, CDC42EP3, CDC42SE2, CDCA3, CDK2AP2, CDK5, CDK5RAP1, CDKN2C, CDV3, CEBPZOS, CELF2, CENPA, CENPE, CENPF, CENPM, CEP128, CEP55, CEP57, CEP63, CEP70, CERCAM, CFAP119, CFLAR, CGAS, CGGBP1, CHEK1, CHMP4A, CHMP6, CHORDC1, CHRAC1, CHST12, CHST2, CHTOP, CIAO3, CIBAR2, CIP2A, CIRBP, CISD2, CKAP2L, CKLF, CLEC2D, CLEC5A, CLIC1, CLIC3, CLK1, CLK2, CLMB, CLN5, CLPP, CLPTM1L, CMC2, CMTM7, CNDP1, CNDP2, CNKSR1, CNOT2, CNOT7, CNPPD1, CNTLN, CNTRL, COA1, COA7, COA8, COL23A1, COL4A4, COL9A3, COMMD3, COMMD7, COMTD1, COPS6, COPZ1, CORO1A, COX6A2, CPEB4, CPLANE1, CPNE5, CPT1A, CREB3L2, CREBRF, CRELD2, CREM, CRIP1, CRYBA4, CRYM, CSF2RB, CSKMT, CST7, CTDSP2, CTIF, CTLA4, CTU2, CUL5, CXCL10, CXCR4, CXCR6, CYBA, CYCS, CYLD, CYP21A2, CYP46A1, CYRIA, CYTH1, CYTH2, CYTH4, CYTIP, CYTL1, DAPK2, DAPP1, DBF4, DCAF10, DCLK2, DCPS, DDA1, DDOST, DDX1, DDX27, DDX41, DDX51, DEF6, DENND1C, DENND3, DENND6B, DEPDC1, DERL1, DERL3, DESI1, DGCR6, DGKE, DHRS1, DHX36, DHX8, DIP2B, DMAC1, DMAP1, DNAAF1, DNAJA1, DNAJB1, DNAJB11, DNAJB6, DNAJB9, DNAJC1, DNAJC25, DNAJC3, DNAJC4, DNAJC9, DNASE2, DNM2, DNTTIP1, DOCK8, DOK2, DOK3, DPEP1, DPF3, DPH3, DR1, DSN1, DSTYK, DUSP19, DUSP2, DUSP22, DUSP26, DUSP4, DUSP5, DVL2, DYNC1LI2, DZIP3, E2F5, E4F1, EAF2, EBAG9, ECM2, EEF1A1, EEF1B2, EEF1D, EEF1G, EEPD1, EHD1, EHD4, EIF2AK1, EIF2AK4, EIF2B4, EIF2S2, EIF3A, EIF3C, EIF3F, EIF3G, EIF4E, EIF5B, ELAC2, ELF1, ELK3, ELL, ELL2, ELOA, ELP2, ELP6, EMB, EMC4, EMC6, EMC9, EMG1, EMID1, EML4, EML5, EMP3, ENDOG, ENO2, ENTPD1, EPB42, EPS8L2, EREG, ERF, ERGIC3, ERLEC1, ERLIN1, ERMP1, ERN1, ESCO1, ESR2, ETF1, ETFDH, ETV3, EVI2A, EVI2B, EXOC8, EZR, F13A1, FAF1, FAF2, FAM117B, FAM120AOS, FAM133B, FAM149A, FAM174A, FAM32A, FAM53C, FANCF, FARSB, FAU, FBH1, FBXO16, FBXO22, FBXO3, FBXO32, FBXO5, FBXW7, FCER2, FCGR2B, FCHSD2, FCMR, FCRL2, FCRL5, FDFT1, FDX2, FERMT3, FGD2, FGFBP2, FGFR1OP2, FGL2, FICD, FKBP11, FKBP2, FKBP4, FLI1, FLNB, FMNL1, FNBP1, FNIP1, FOSB, FOXJ1, FOXJ2, FOXO3, FRG1, FRMPD2, FUBP1, FUCA2, FUT8, FXYD5, GALNT3, GART, GATA3, GBP5, GCH1, GCSAM, GEMIN7, GHRL, GIPR, GLCCI1, GLIPR1, GLRX, GLS, GLT8D1, GMPPA, GNAS, GNG2, GNG7, GNGT2, GNLY, GNPTG, GOLGA2, GOLGA5, GOLGA8A, GOLM2, GPBP1, GPBP1L1, GPCPD1, GPR160, GPR171, GPR18, GPR180, GPSM3, GRAP2, GRK6, GSAP, GSE1, GSTM2, GSTP1, GTF2B, GTPBP1, GTPBP3, GTSE1, GUF1, GUSB, GYPC, GZMH, GZMK, H1-3, H1-4, H2AC11, H2AC20, H2BC11, H2BC18, H2BC5, H3-3B, H4C16, H4C3, HACD4, HARS1, HBA1, HBA2, HBB, HCFC2, HCLS1, HCST, HECA, HERPUD1, HID1, HILPDA, HINT3, HJURP, HLA-DOB, HM13, HMCES, HMGB1, HMGB2, HMGN2, HNRNPAB, HNRNPD, HNRNPDL, HOPX, HOXB6, HPCAL1, HSCB, HSH2D, HSP90AA1, HSP90B1, HSPA13, HSPA1A, HSPA1B, HSPA1L, HSPA6, HSPA8, HSPB1, HSPD1, HSPE1, HSPH1, HYOU1, ICAM2, ICAM3, ICAM4, ICOS, IFI16, IFI27L2, IFI35, IFNAR2, IFT20, IFT27, IFT57, IGF1, IGLL5, IK, IKBIP, IKZF1, IKZF3, IL10RA, IL16, IL17RB, IL2, IL21R, IL2RB, IL4R, IL5RA, IL7R, IMPACT, IMPDH1, IMPDH2, INF2, ING4, INO80D, INTS10, INTS13, IP6K2, IRAG2, IREB2, IRF1, IRF2BPL, IRF4, IRF7, IRF9, ISG20, ISL2, ITGA4, ITGAE, ITGAL, ITGB3BP, ITGB7, ITM2C, ITPKB, ITPR3, ITPRIPL1, JAGN1, JAK3, JAKMIP1, JAKMIP2, JCHAIN, JPT1, JSRP1, JUN, JUND, KATNBL1, KCNA3, KCNK6, KCNN4, KCTD7, KDELR1, KEAP1, KIAA0232, KIF11, KIF19, KIF21B, KIF23, KIF3C, KISS1R, KLF13, KLF6, KLHDC7B, KLHL14, KLHL42, KLHL5, KLHL6, KLK1, KLRB1, KLRC1, KLRD1, KLRF1, KRCC1, KRT10, L3HYPDH, L3MBTL3, LAG3, LAMP5, LAT2, LAX1, LDHB, LDLRAD2, LETMD1, LHPP, LIAS, LILRB1, LIMD2, LIPE, LMBR1, LMBRD1, LMO4, LMOD3, LMTK3, LNPEP, LPAR2, LPCAT4, LPIN1, LPXN, LRBA, LRP2BP, LRRC20, LRRC47, LRRC59, LRTOMT, LSM12, LSM6, LSM7, LSP1, LTA, LTA4H, LTB, LY75, LY9, LY96, LYRM1, LYRM7, LYST, MACC1, MACROD1, MAD2L2, MAGEF1, MAGOH, MAGOHB, MANF, MAP1LC3B, MAP3K7, MAPKAPK2, MAPKAPK5, MATR3, MBLAC1, MBNL2, MBTPS1, MCL1, MCM10, MCOLN2, MCPH1, MCTP2, MDN1, MED25, MED29, MEF2C, MEGF9, MEI1, MESD, MESP1, METTL5, MGAT1, MGAT2, MIIP, MINPP1, MIS18BP1, MIXL1, MLEC, MLF1, MMS22L, MNMIP1, MOB1A, MOB3A, MPDZ, MPG, MPHOSPH10, MPHOSPH6, MRFAP1L1, MRGBP, MROH6, MRPL18, MRPL52, MRPL54, MRPS31, MRPS33, MRPS34, MS4A1, MSL1, MST1, MT1A, MTAP, MTERF3, MTHFD2, MTHFD2L, MTIF2, MTMR14, MUC12, MXD1, MYADM, MYBL2, MYDGF, MYEF2, MYG1, MYH14, MYL2, MYL6B, MYO1G, MZB1, N4BP3, NAA35, NABP1, NAGK, NAMPT, NAPG, NAT9, NBEAL1, NCAPG, NCAPH, NCBP2, NCF1, NCF4, NCR3, NDUFAF4, NDUFAF6, NELFA, NET1, NETO2, NFE2L3, NFKB1, NFKB2, NFKBID, NFU1, NFYC, NGLY1, NIPAL1, NKG7, NLE1, NME3, NOAZFP, NOB1, NOD2, NOL11, NOL12, NOP53, NOP58, NOPCHAP1, NOS3, NPAT, NPC2, NR1H3, NR3C1, NR4A1, NR4A2, NRBF2, NSUN5, NUAK2, NUBP1, NUBPL, NUCB2, NUDC, NUDCD2, NUDT21, NUDT22, NUDT6, NUDT8, NUGGC, NUMB, NUP107, NUP133, NUS1, NUSAP1, NXPE3, OAZ1, ODF2L, OGA, OIT3, ORAI2, OSBP2, OSBPL3, OSBPL7, OSGEP, OST4, OTUB1, OTUD1, OXCT1, P2RX1, P2RX4, P2RX5, P3H4, PABPC1, PABPC4, PARM1, PATL2, PATZ1, PAXX, PBK, PBX4, PCBD2, PCNT, PDAP1, PDCD2, PDCD4, PDCD7, PDE12, PDE4B, PDHX, PDK1, PDK2, PDS5A, PDXK, PELI1, PET100, PEX13, PFDN5, PGAM1, PGRMC2, PHACTR1, PHAX, PHF19, PHF21A, PHF5A, PHGDH, PHIP, PHYKPL, PI4K2B, PIERCE2, PIK3CA, PIK3CG, PIN1, PIP5K1B, PJA2, PKHD1L1, PKIA, PKP4, PLA2G2C, PLA2G2D, PLAAT2, PLAUR, PLB1, PLEKHA2, PLEKHA3, PLEKHA8, PLEKHB1, PLEKHF2, PLEKHJ1, PLEKHN1, PLPP5, PMAIP1, PMM2, PMPCA, PNOC, PNPLA3, POGK, POLE3, POLR2C, POLR2H, POLR2J, POLR3D, POP5, POPDC1, POU2AF1, POU2F2, PPCDC, PPFIA1, PPIE, PPIG, PPM1K, PPP1CA, PPP1R15A, PPP1R15B, PPP1R2, PPP2CA, PPP2R2A, PPP2R5C, PPP3CB, PRC1, PRCC, PRDM1, PRDM2, PREB, PRKCB, PRKCI, PRKD2, PRKD3, PRPF3, PRRG4, PRSS16, PRSS21, PSMB6, PSMD13, PSMG3, PTAR1, PTCH2, PTGDR, PTGES2, PTK2B, PTPN1, PTPN2, PTPN22, PTPN23, PTPN7, PTPRC, PTPRCAP, PTPRN2, PUM2, PUSL1, PYHIN1, PYURF, QNG1, QPCT, QRICH2, QTRT1, QTRT2, R3HCC1L, R3HDM2, RAB11FIP1, RAB30, RAB3GAP1, RAB3IP, RAB40B, RAB5A, RAB5IF, RABAC1, RABIF, RAC2, RACK1, RAD1, RAD23A, RAF1, RALA, RALGDS, RALY, RAN, RANBP1, RANBP9, RANGRF, RAP1B, RAPGEF1, RARS2, RASA2, RASAL3, RASGRP1, RASGRP3, RBBP5, RBBP9, RBFOX3, RBM18, RBM23, RBM27, RBM39, RBM48, RBM7, RCAN1, RCAN3, RCOR3, REEP3, RELT, REXO4, RFC1, RFC5, RFK, RGCC, RGPD5, RGS1, RGS13, RGS2, RHOF, RHOH, RHPN2, RIC3, RIC8A, RIF1, RING1, RIOX2, RIPK4, RNASE6, RNASEH1, RNASEH2C, RNF10, RNF103, RNF11, RNF122, RNF145, RNF167, RNF170, RNF185, RNF187, RNF19A, RNF216, RNF34, RNF44, RNFT2, RNGTT, RNMT, RNPC3, RNPS1, RORA, RPAP3, RPL11, RPL12, RPL13, RPL13A, RPL14, RPL15, RPL18, RPL18A, RPL21, RPL22, RPL22L1, RPL23A, RPL24, RPL26, RPL27, RPL27A, RPL28, RPL29, RPL3, RPL31, RPL32, RPL34, RPL35, RPL35A, RPL36, RPL36AL, RPL37, RPL37A, RPL39L, RPL4, RPL41, RPL5, RPL6, RPL7A, RPL9, RPLP0, RPLP1, RPLP2, RPN1, RPP14, RPP25L, RPP30, RPRD2, RPS11, RPS12, RPS13, RPS14, RPS15, RPS15A, RPS16, RPS19, RPS19BP1, RPS2, RPS21, RPS25, RPS27, RPS27A, RPS27L, RPS28, RPS29, RPS3, RPS3A, RPS5, RPS6, RPS6KB1, RPS6KL1, RPS7, RPS8, RPS9, RPUSD1, RPUSD3, RPUSD4, RRAGC, RRBP1, RRM2, RSL24D1, RTRAF, RUBCN, RUMY1, RUNX3, RXYLT1, S100A14, S100A4, S100A6, S100PBP, S100Z, S1PR4, SAMD3, SAMD9, SAMD9L, SAMM50, SAMSN1, SAP30BP, SAR1A, SC5D, SCAPER, SCML4, SCNN1B, SCYL2, SDF2L1, SDF4, SDHAF1, SDHAF2, SDHAF3, SDR42E2, SEC11C, SEC14L4, SEC23A, SEC23B, SEC24A, SEC31A, SEC61B, SEC61G, SEC62, SEC63, SECISBP2, SECISBP2L, SEH1L, SEL1L, SEL1L3, SELENOK, SELENOM, SELENOS, SELPLG, SEMA4A, SEMA4D, SENP2, SERP1, SERPINH1, SESN3, SETBP1, SETDB2, SFMBT2, SFT2D1, SGPP1, SGSM3, SH2B2, SHBG, SHC2, SHISA2, SHISAL2A, SHLD2, SHMT2, SHQ1, SIDT1, SIN3A, SINHCAF, SIT1, SIVA1, SKA2, SLA, SLAMF1, SLAMF6, SLAMF7, SLBP, SLC15A1, SLC15A2, SLC1A5, SLC23A3, SLC25A11, SLC25A17, SLC25A45, SLC2A8, SLC30A7, SLC30A9, SLC35A1, SLC35D1, SLC35E1, SLC35H1, SLC38A1, SLC38A12, SLC39A11, SLC39A4, SLC3A2, SLC47A1, SLC4A7, SLC50A1, SLC6A12, SLC71A1, SLC7A5, SLCO4A1, SLCO5A1, SLFN11, SLFN13, SLTM, SMAD5, SMAP2, SMCHD1, SMDT1, SMG1, SMIM11, SMIM20, SMPDL3B, SMUG1, SNAP47, SNAPC1, SND1, SNRPD2, SNU13, SNURF, SNX13, SNX14, SNX20, SOAT2, SP140, SPACA3, SPAG4, SPAG9, SPATA32, SPATS2, SPCS1, SPCS2, SPCS3, SPICE1, SPINT2, SPNS3, SPOUT1, SRBD1, SREK1, SRFBP1, SRGN, SRP54, SRP68, SRP72, SRPRA, SRPRB, SRRM2, SRSF4, SRSF6, SRSF7, SSBP3, SSBP4, SSH2, SSPN, SSR3, ST6GALNAC4, ST8SIA4, STAMBPL1, STAP1, STARD7, STAT4, STAT5B, STAU2, STEAP3, STK17A, STK17B, STK24, STK32C, STK38, STK4, STPG1, STRBP, STT3A, STX11, STX16, STX18, STX5, STYXL1, SUB1, SUDS3, SUGT1, SUMF2, SUPT7L, SUSD3, SUZ12, SVIP, SYCE1L, SYK, SYNC, SYNGR1, SYTL1, SYTL3, SYVN1, TAF4B, TAGAP, TANK, TAPT1, TARBP2, TARDBP, TARS1, TAS1R3, TBC1D10C, TBC1D15, TBC1D9, TBL1XR1, TBX21, TCF7, TCIRG1, TDG, TEAD3, TENT5C, TES, TEX14, TGFBR3L, THAP2, THAP7, THEMIS, THEMIS2, TIAM2, TIFA, TIGIT, TIMM21, TIMM9, TINF2, TIPE1, TLE4, TLK1, TLR6, TM2D3, TMA16, TMED1, TMED3, TMED4, TMED9, TMEM106A, TMEM106B, TMEM107, TMEM115, TMEM126A, TMEM135, TMEM150C, TMEM154, TMEM156, TMEM165, TMEM167A, TMEM170A, TMEM175, TMEM217, TMEM220, TMEM242, TMEM243, TMEM248, TMEM258, TMEM263, TMEM267, TMEM41B, TMEM45A, TMEM52, TMEM63B, TMEM69, TMEM87A, TMX4, TNFAIP3, TNFAIP8, TNFRSF13B, TNFRSF13C, TNFRSF17, TNFRSF18, TNFRSF9, TNIP2, TNRC6B, TOB2, TOP1, TOP6BL, TPD52, TPT1, TRAF3, TRAF3IP3, TRAK2, TRAM2, TRAPPC3, TRAPPC8, TRAT1, TREX1, TRIB1, TRIB2, TRIM41, TRIM61, TRIM62, TRIP13, TRIR, TRMT11, TRMT61B, TROAP, TRPT1, TRUB1, TSC2, TSEN15, TSEN2, TSPAN3, TSPAN5, TTLL3, TTLL5, TUBA4A, TVP23C, TXLNA, TXLNB, TXNDC11, TXNDC12, TXNDC15, TXNDC5, TXNL4A, TYMP, TYW2, UAP1, UAP1L1, UBA2, UBA3, UBC, UBE2B, UBE2C, UBE2D2, UBE2I, UBE2J1, UBE2J2, UBE2M, UBE2QL1, UBE2Z, UBL3, UBL7, UBN2, UBXN6, UCHL1, UFM1, UFSP2, UHRF2, UPF2, UPK3A, UQCRH, UROC1, USF2, USP34, USP39, USP47, VAMP1, VDR, VIRMA, VNN2, VOPP1, VPS26B, VPS37B, VRK2, VSIG10, VSIR, VTA1, VTI1B, WASHC4, WDR33, WDR4, WDR43, WDR48, WDR64, WDR70, WDR73, WIPF1, WIPI2, WNT10A, WRN, XBP1, XKR6, XPO1, XTBD1, XYLT1, YBEY, YDJC, YES1, YIPF4, YME1L1, YPEL5, YY1AP1, ZBP1, ZBTB32, ZBTB38, ZBTB49, ZC3H11A, ZCCHC10, ZDBF2, ZFAND2A, ZFP36, ZFP36L2, ZHX2, ZKSCAN8, ZNF106, ZNF165, ZNF213, ZNF217, ZNF22, ZNF224, ZNF284, ZNF317, ZNF319, ZNF331, ZNF410, ZNF428, ZNF430, ZNF451, ZNF460, ZNF511, ZNF589, ZNF593, ZNF600, ZNF622, ZNF626, ZNF639, ZNF652, ZNF691, ZNF699, ZNF75A, ZNF791, ZNF800, ZNF821, ZNF830, ZNF880, ZNG1A, ZNRD2, ZNRF2, ZNRF3, ZZZ3

Column: Data_Sheet_2.xlsx-Table_S5-Unnamed_10
Caption: (Ishigaki et al., 2020). The details of the two GWAS data are provided in **Supplementary Table 1**  Click here for additional data file
Genes (1692): AAMDC, AARS1, ABCB8, ABCC5, ABCF2, ABHD14A, ABHD5, ABI3, ABR, ABRACL, ACAP2, ACE, ACOT11, ACP5, ACRBP, ACSM5, ACTB, ACTL6A, ACTR2, ACVRL1, ADA2, ADAM17, ADAM9, ADAP2, ADCY7, ADGRF3, ADIPOR1, ADISSP, ADORA3, AGGF1, AGPAT3, AGPS, AIF1, AIG1, AIM2, AKAP10, AKAP13, AKR1B1, AKT1, ALKBH3, ALKBH5, ALOX5, ALPK1, ALYREF, ANAPC10, ANAPC5, ANKRD13D, ANKRD17, ANP32A, ANXA1, ANXA5, AOAH, AP1B1, AP1G1, AP2A2, AP2S1, AP3B1, AP3D1, APBB1IP, APH1B, APIP, APOBEC3G, APOBR, APOL3, APPL2, ARAP1, ARAP2, ARFRP1, ARHGAP17, ARHGAP22, ARHGAP25, ARHGAP30, ARHGAP45, ARHGAP9, ARHGDIA, ARHGDIB, ARHGEF18, ARHGEF26, ARHGEF3, ARID1A, ARL11, ARL2BP, ARL4C, ARL5A, ARL6IP1, ARL6IP5, ARL8A, ARNT, ARPC1B, ARPC2, ARPC3, ARPC5, ARPP19, ARRB1, ARRB2, ARRDC3, ARSB, ASAH1, ASCL2, ASPHD2, ASRGL1, ATAD1, ATG10, ATG101, ATP2A3, ATP2B1, ATP2C1, ATP5F1E, ATP5MC2, ATP5PB, ATP6V0B, ATP6V0D1, ATP6V0E1, ATP6V1A, ATP6V1B2, ATP6V1C1, ATP6V1D, ATP6V1F, ATP6V1H, ATP8B4, ATRAID, ATXN2, AUH, AVPI1, AXL, B2M, B3GNT8, B4GALT7, BAG3, BAG4, BASP1, BATF2, BBS5, BCAT1, BCL2A1, BCL3, BICD2, BID, BIN2, BIRC6, BLOC1S6, BLVRA, BLVRB, BMF, BMI1, BMP2K, BNIP3L, BRIX1, BROX, BST2, BTBD3, BTBD8, BTF3L4, BTG2, BUB3, C18orf32, C1QA, C1QB, C1QC, C1orf122, C1orf162, C1orf35, C1orf54, C2CD5, C3AR1, C5AR1, C6orf47, C6orf62, C8orf58, C9orf72, C9orf78, CA2, CABLES1, CABP4, CACNA1A, CALHM6, CALM2, CALM3, CAP1, CAPZA1, CAPZA2, CAPZB, CARD14, CARD16, CASP1, CASP4, CASTOR1, CATIP, CBFB, CBL, CBS, CBX1, CCAR1, CCDC107, CCDC12, CCDC121, CCDC124, CCDC170, CCDC34, CCDC47, CCDC59, CCDC86, CCDC88A, CCDC88B, CCL13, CCL8, CCNA2, CCNT1, CCR1, CCSAP, CCT5, CD14, CD163, CD163L1, CD164, CD180, CD1C, CD200R1, CD209, CD22, CD244, CD2AP, CD300A, CD33, CD38, CD4, CD40, CD44, CD52, CD53, CD59, CD5L, CD63, CD68, CD69, CD74, CD80, CD81, CD82, CD83, CD84, CD86, CDC42, CDC42SE2, CDCP1, CDH5, CDIP1, CDK5RAP2, CDK9, CDKN2B, CEACAM1, CEBPB, CEBPZOS, CELF1, CELF2, CENPA, CEP15, CEP55, CEPT1, CETP, CFD, CGAS, CHCHD1, CHLSN, CHMP2A, CHMP3, CHMP4B, CHST13, CKAP2, CKLF, CLDN14, CLEC12A, CLEC1B, CLEC2B, CLEC4A, CLEC4E, CLEC4G, CLEC4M, CLEC7A, CLK1, CLK4, CMC2, CMKLR1, CMPK2, CMTM3, CMTM6, CMTM7, CNDP2, CNRIP1, CNTROB, COA8, COG5, COLGALT1, COMMD1, COMMD2, COMT, COPB1, COPB2, COQ10B, CORO2A, COTL1, COX10, COX19, COXFA4L3, CPAMD8, CPEB3, CPM, CPT2, CPVL, CR1, CRBN, CREBL2, CREG1, CRHBP, CRK, CRYL1, CSE1L, CSF1R, CSF2RB, CSF3R, CSK, CSNK1D, CST3, CST7, CSTA, CSTB, CSTF3, CTNNBIP1, CTNS, CTSA, CTSB, CTSC, CTSD, CTSL, CTSS, CTSZ, CUL1, CWC15, CWC27, CXCL10, CXCL12, CXCL16, CXCR6, CXXC5, CYBA, CYLD, CYP2S1, CYP2U1, CYREN, CYRIA, CYTH4, CYTIP, DAB2, DAP, DAPK1, DAPP1, DARS1, DAZAP2, DCAF15, DCK, DDAH2, DDIAS, DEF8, DENND10, DENND1C, DENND3, DERL2, DGCR6L, DGUOK, DHDH, DHRS12, DHRS9, DHX9, DIO2, DIP2B, DISC1, DLEU7, DLGAP3, DLL1, DMAC1, DMXL2, DNAAF4, DNAAF9, DNAI7, DNAJA2, DNAJA4, DNAJB1, DNAJC1, DNAJC15, DNAJC2, DNAJC5B, DNAJC7, DNPEP, DNTTIP1, DOCK10, DOCK2, DOCK8, DOK2, DPEP2, DPF3, DPH5, DPP7, DPYSL2, DRAM1, DRAM2, DRAP1, DRG2, DSCAM, DUS1L, DUSP1, DUSP7, DYNC1H1, DYNC2H1, DYNLT1, DZIP1L, EBI3, EEIG2, EFCAB6, EFCAB7, EFHD2, EGFR, EGLN1, EGR3, EHBP1L1, EHD1, EIF2B1, EIF2B4, EIF2B5, EIF4H, ELAC1, ELAVL1, ELAVL4, ELF2, ELL, ELOF1, EMC10, EMC4, EMILIN2, EMP3, ENDOG, ENOPH1, EPB41L2, EPB41L3, EPHB2, EPSTI1, ERH, ERLIN1, ERMP1, ERO1A, ERO1B, ERP44, ETNK1, ETV5, ETV6, EVA1B, EVI2B, EXOC1, EXOC7, EXOSC1, FAAP24, FABP3, FABP5, FAHD1, FAM117B, FAM120A, FAM168A, FAM174C, FAM43A, FAM53B, FAR1, FASTKD4, FAT1, FAU, FBXL15, FBXL3, FBXL6, FCER1G, FCGR1A, FCGR2A, FCGR3A, FCGRT, FCHO2, FCN2, FCN3, FEM1B, FERMT3, FEZ1, FEZ2, FFAR2, FFAR4, FGD2, FGD3, FGFR1OP2, FGL2, FIG4, FIRRM, FKBP4, FLI1, FLVCR1, FMNL2, FNBP1, FNBP4, FNDC10, FNDC3B, FOLR2, FOS, FOXN2, FPR1, FPR2, FPR3, FRMD4A, FRMD4B, FRS2, FSAF1, FSCN1, FTH1, FTL, FUCA1, FXR1, FXYD5, FXYD6, FYB1, FZD1, GABARAP, GADD45B, GALC, GALNT12, GALNT6, GALNT7, GAR1, GART, GAS7, GATAD1, GATB, GBA1, GBP5, GCA, GCDH, GCH1, GCNT1, GCNT2, GCSAM, GET3, GFRA2, GID8, GIMAP1, GIMAP2, GIMAP4, GIMAP5, GIMAP6, GIMAP7, GIMAP8, GIT2, GLIPR1, GLMP, GLOD4, GLRX, GLUD1, GLUL, GM2A, GMFG, GNA13, GNAI2, GNAS, GNB4, GNG2, GNGT2, GNPDA1, GNPTAB, GNS, GOLT1B, GON7, GORASP2, GPATCH4, GPBAR1, GPBP1L1, GPN3, GPNMB, GPR137B, GPR137C, GPR155, GPR65, GPR85, GPSM2, GPSM3, GPX1, GRB2, GRK2, GRK3, GRN, GRSF1, GSTM4, GSTP1, GTF2H5, GXYLT1, GYPC, GZMH, H2BC5, HACD4, HACE1, HAVCR2, HBA1, HCK, HCLS1, HCST, HDAC9, HECA, HENMT1, HERC5, HESX1, HIBADH, HIPK3, HK2, HK3, HLA-A, HLA-B, HLA-DMA, HLA-DMB, HLA-DOA, HLA-DPA1, HLA-DPB1, HLA-DQA1, HLA-DQA2, HLA-DQB1, HLA-DRA, HLA-DRB1, HLA-DRB5, HLA-E, HLTF, HMBS, HMG20B, HMGB1, HMGB2, HMGN2, HMGN3, HMOX1, HNMT, HNRNPA3, HNRNPAB, HNRNPDL, HNRNPK, HNRNPL, HOXB7, HPGDS, HPSE, HRH1, HSD17B14, HSD3B7, HSP90AA1, HSPA1A, HSPA1B, HSPA1L, HSPH1, HTATIP2, HVCN1, IAH1, IARS1, ICAM4, ID2, ID3, IDH3A, IDI1, IER5, IER5L, IFI16, IFI27, IFI27L2, IFI30, IFI44, IFI44L, IFI6, IFIH1, IFIT2, IFIT3, IFNAR2, IFNGR1, IFNGR2, IFRD2, IGSF21, IGSF6, IKBKB, IKZF1, IKZF2, IL10, IL10RA, IL12RB1, IL15, IL15RA, IL16, IL18, IL18BP, IL1R2, IL2RB, IMPDH1, INO80C, INPP5D, INSIG2, IPCEF1, IPMK, IQGAP1, IRF2, IRF8, IRS2, ISCA2, ISCU, ISG15, ITFG1, ITFG2, ITGA9, ITGAD, ITGAM, ITGB2, ITLN1, ITM2B, ITPRIPL2, ITSN2, IVNS1ABP, IWS1, JAK2, JDP2, JUN, KANSL1, KCNAB1, KCNE1, KCNE3, KCNJ10, KCNJ2, KCNK13, KCNMA1, KCNQ1, KCTD12, KCTD3, KDM2B, KDM3A, KDM7A, KDSR, KIAA0753, KIAA0930, KIAA1586, KIAA1671, KIF14, KIF16B, KIF20B, KIF5B, KLF2, KLF3, KLF6, KLF7, KLHDC10, KLHL11, KLHL12, KLHL2, KLHL6, KLHL9, KMT2E, KPNA2, KPNB1, KRAS, KREMEN1, KXD1, LACC1, LACTB, LAG3, LAIR1, LAMTOR3, LAMTOR4, LAP3, LAPTM5, LARP1, LAT, LBR, LCORL, LCP1, LCP2, LEO1, LEPROT, LEPROTL1, LGALS1, LGALS3, LGALS3BP, LGALS8, LGALS9, LGI2, LGMN, LILRA2, LILRA6, LILRB1, LILRB2, LILRB4, LILRB5, LIMD2, LIPA, LITAF, LMO2, LMO4, LMOD3, LPAR5, LPAR6, LPCAT1, LPXN, LRP1, LRPAP1, LRPPRC, LRRC25, LRRC4, LRRC61, LRRC8C, LRRK1, LSM6, LSP1, LST1, LTB, LTBR, LTC4S, LTV1, LY6E, LY86, LY96, LYL1, LYN, LYSMD2, LYVE1, M6PR, MACC1, MADD, MAF, MAFB, MAFG, MAMDC2, MAN1A1, MAN1C1, MAN2A1, MANEA, MAPK12, MAPK13, MAPRE1, MARCO, MAT2B, MATR3, MBD2, MBTPS1, MCOLN1, MCTP1, ME1, ME2, MECR, MED13, MED19, MED28, MED6, MED8, MEF2A, MERTK, MEST, METRNL, METTL22, METTL2B, METTL9, MFSD1, MFSD11, MFSD12, MGAT4B, MGAT5, MGME1, MGRN1, MIF4GD, MILR1, MIS18BP1, MITF, MKI67, MKNK1, MKS1, MLX, MMADHC, MMD, MMP15, MMP19, MMS22L, MOB1A, MOB3A, MOB3B, MOCOS, MOSMO, MPEG1, MPV17L2, MR1, MRC2, MRO, MRPL19, MRPL20, MRPL21, MRPL23, MRPL3, MRPL35, MRPL42, MRPL50, MRPL54, MRPS11, MRPS33, MRPS35, MRPS6, MS4A4A, MS4A6A, MS4A7, MSR1, MT1F, MT1H, MTAP, MTERF4, MTHFR, MTPN, MTRES1, MTX2, MX1, MX2, MYG1, MYL11, MYO1F, MYO1G, MYO9A, MYO9B, MYOF, NAA15, NAAA, NABP1, NABP2, NAE1, NAGK, NAIP, NANOS3, NANS, NAP1L4, NARS1, NBPF1, NBR1, NCAM1, NCEH1, NCF1, NCF2, NCF4, NCKAP1L, NCKAP5, NCOA3, NDST3, NDUFA11, NDUFA5, NDUFAF1, NDUFAF3, NDUFAF7, NDUFB5, NDUFB7, NEK11, NELFCD, NEU4, NEURL4, NFAM1, NFATC2, NFE2L3, NFIC, NFU1, NFX1, NGDN, NICOL1, NINJ1, NIPAL2, NIPSNAP3A, NKAPD1, NKAPL, NME3, NME6, NMI, NOA1, NOP10, NOP56, NPC2, NPL, NPTN, NR1H3, NR4A2, NR4A3, NRBF2, NRP1, NRROS, NUBP2, NUCB1, NUDT14, NUDT21, NUFIP2, NUP214, NUP42, NUP54, NUP62, NUP85, NUTF2, OAS1, OAS2, OAZ1, OBSL1, ODAD3, OGFRL1, OLIG1, ORMDL1, OSBPL11, OSBPL6, OSBPL7, OSCAR, OSER1, OSTF1, OTOA, OTUD1, OTULINL, P2RY13, P2RY6, P4HA1, PABPC1, PABPC4, PACSIN2, PAK2, PANK3, PAPOLA, PAQR8, PARP1, PARP14, PARP15, PARP2, PARP8, PARVG, PBK, PBX3, PCBP1, PCGF5, PCID2, PCMTD1, PDCD10, PDCD1LG2, PDCD4, PDE1B, PDE4B, PDE4DIP, PDE6G, PDGFC, PDHX, PDXDC1, PELI1, PES1, PEX11B, PEX39, PFDN4, PFDN5, PFKFB2, PFKFB3, PFN1, PGAP2, PGBD1, PGM5, PHACTR1, PHACTR2, PHETA1, PHF21A, PHLPP2, PHTF2, PHYHD1, PI4K2A, PIGC, PIGK, PIGP, PIGS, PIK3AP1, PIK3CD, PIK3CG, PIK3R5, PILRA, PIP4K2A, PITHD1, PKD2L1, PKIB, PKM, PLA2G12B, PLA2G15, PLA2G7, PLAC8, PLAGL1, PLBD1, PLCB2, PLD3, PLEK, PLEKHA2, PLEKHJ1, PLEKHO1, PLEKHO2, PLGRKT, PLOD3, PLSCR1, PLTP, PLXDC2, PLXND1, PMAIP1, PMPCB, PNPLA6, POLE4, POLR1E, POLR2G, POLR2J, POLR3H, POMP, POP4, POU2F2, PPIA, PPIE, PPIL3, PPM1N, PPP1CA, PPP1CC, PPP1R12B, PPP1R18, PPP1R7, PPP2CA, PPP2R5D, PPP3R1, PPP4R3A, PPP6C, PPT1, PRCP, PRDX1, PRELID3B, PREPL, PRKACB, PRKAR2A, PRKAR2B, PRKCB, PRKRIP1, PRMT2, PRMT9, PRNP, PROSER2, PRPF19, PRPF38B, PRR13, PRUNE2, PRXL2C, PSAP, PSMB1, PSMB6, PSMB9, PSMD1, PSMD12, PSMD13, PSMD5, PSME2, PSME3IP1, PSPC1, PTAFR, PTAR1, PTBP3, PTCH2, PTCRA, PTGER4, PTGS2, PTK2B, PTPN22, PTPRC, PTPRO, PTRH1, PTRH2, PUM3, PWP1, PWP2, PYCARD, PYHIN1, PYM1, QKI, R3HCC1, RAB14, RAB18, RAB20, RAB31, RAB32, RAB3C, RAB3IL1, RAB40B, RAB42, RAB8B, RABGAP1L, RAC1, RAC2, RACGAP1, RAD1, RAD21, RAD23A, RAD51AP1, RALA, RALBP1, RALGAPA2, RALY, RAP2B, RASA1, RASGRP2, RASSF3, RAVER2, RB1, RBBP6, RBM15, RBM18, RBM33, RBM47, RBM48, RBM7, RBMS1, RBMS3, RBP7, RBX1, RCHY1, RCSD1, RDH14, REC8, REL, RELL2, RETREG2, RFNG, RGL1, RGS1, RGS10, RGS18, RGS19, RGS2, RHOA, RHOB, RHOBTB1, RHOF, RHOG, RHOQ, RHOT1, RIMOC1, RIN3, RIOK1, RIPK3, RIPOR2, RMND5A, RMND5B, RNASE1, RNASE6, RNASET2, RNF13, RNF130, RNF141, RNF166, RNF40, RNFT1, RNPEP, RNPS1, ROR1, RPA1, RPH3A, RPL12, RPL26, RPL28, RPP25, RPRD2, RPS13, RPS15, RPS15A, RPS19, RPS28, RPS29, RPS6KB1, RRP1B, RRP7A, RSAD2, RTF1, RUBCNL, RUNX1, S100A11, S100A4, S100A9, SAE1, SAMD1, SAMD3, SAMD9L, SAMHD1, SAMSN1, SAMTOR, SASH1, SCAMP2, SCARB1, SCARF2, SCIMP, SCLT1, SCN1B, SCPEP1, SCYL2, SDC3, SDCBP, SEC23B, SEC31A, SECTM1, SEL1L3, SELENOK, SELENOP, SELENOW, SELL, SELP, SELPLG, SEMA4D, SENP1, SERINC1, SERINC3, SESN1, SESN3, SETMAR, SF3A3, SFPQ, SFT2D1, SGK1, SGO2, SGPP1, SH2B3, SH2D1B, SH3BGRL3, SH3BP1, SHCBP1, SHE, SIGLEC1, SIGLEC10, SIGLEC11, SIGLEC14, SIGLEC5, SIGLEC7, SIGLEC9, SIRPA, SIRT2, SKAP2, SLA, SLAMF6, SLC15A3, SLC15A4, SLC16A6, SLC16A9, SLC17A5, SLC1A3, SLC20A1, SLC24A4, SLC25A24, SLC25A36, SLC25A38, SLC25A46, SLC2A5, SLC35E1, SLC36A1, SLC36A4, SLC37A2, SLC38A2, SLC38A6, SLC38A7, SLC39A4, SLC39A9, SLC3A2, SLC40A1, SLC44A2, SLC46A3, SLC4A7, SLC52A1, SLC66A3, SLC6A12, SLC7A7, SLC7A8, SLC7A9, SLC8A1, SLC8B1, SLC9A9, SLCO2B1, SLFN11, SLFN12, SLMAP, SLTM, SLX9, SMAD2, SMAD7, SMAP1, SMARCA4, SMARCD2, SMC3, SMCO4, SMIM30, SMPDL3A, SMUG1, SMYD3, SNAP23, SNAP29, SND1, SNN, SNRPA, SNX10, SNX14, SNX18, SNX20, SNX24, SNX30, SNX5, SNX6, SOBP, SORT1, SP100, SP110, SPAG7, SPART, SPCS3, SPG21, SPI1, SPIC, SPIRE1, SPN, SPPL2A, SPPL3, SPRED1, SPRY2, SPSB4, SQOR, SRBD1, SRC, SRD5A3, SREBF2, SREK1IP1, SRGAP1, SRGAP3, SRGN, SRP54, SSB, SSBP1, ST3GAL5, ST8SIA4, STAC3, STAMBPL1, STAT1, STEAP3, STIP1, STK10, STK38L, STON2, STX11, STX7, SUCNR1, SULT1A1, SUMO3, SUSD1, SYF2, SYNJ1, SZRD1, TAF12, TAF4B, TALDO1, TAPBP, TAPBPL, TARDBP, TBC1D1, TBC1D4, TBCB, TBXAS1, TCF7L2, TCHH, TCN2, TCTA, TCTN3, TEC, TECR, TEKT4, TENT5A, TERF2IP, TFEC, TFPT, TGFB1, TGFBI, THAP7, THEMIS2, THUMPD1, TIAL1, TIMD4, TIMP2, TIPE2, TLE4, TLR2, TLR4, TM9SF2, TM9SF3, TMC6, TMC8, TMED1, TMED3, TMEM106A, TMEM115, TMEM123, TMEM126A, TMEM127, TMEM128, TMEM138, TMEM141, TMEM144, TMEM147, TMEM156, TMEM160, TMEM192, TMEM209, TMEM219, TMEM243, TMEM245, TMEM254, TMEM26, TMEM268, TMEM33, TMEM37, TMEM51, TMEM65, TMEM69, TMEM86A, TMEM87A, TMEM87B, TMEM9B, TMOD2, TMOD3, TMPRSS4, TMPRSS9, TMSB10, TMX1, TNF, TNFAIP2, TNFAIP3, TNFAIP8, TNFRSF11A, TNFRSF1B, TNFSF10, TNFSF13B, TNRC6B, TNS3, TOP2A, TOR4A, TPK1, TPM3, TPP1, TPRKB, TPT1, TRAPPC3L, TREM2, TRIM14, TRIM22, TRIM26, TRIM38, TRIM47, TRIM50, TRIP12, TRPS1, TRPV4, TSC22D2, TSEN15, TSFM, TSN, TSPAN14, TSPAN3, TSPAN4, TSPOAP1, TSPYL1, TSPYL5, TTC7A, TTYH2, TTYH3, TUBA1B, TXNDC17, TXNDC9, TXNL4A, TXNRD2, TYMP, TYROBP, U2AF1, U2SURP, UAP1L1, UBA2, UBA3, UBA52, UBASH3B, UBC, UBE2D4, UBE2E1, UBE2E3, UBE2F, UBE2H, UBE2I, UBE2L3, UBE2Q1, UBE2S, UBL7, UBXN2B, UCHL3, UCP2, UGCG, UHMK1, ULK2, UNC45A, UNC93B1, UNG, UPF2, UPF3A, USF2, USP19, USP7, UVSSA, VAC14, VAMP5, VAMP8, VASP, VAV1, VAV3, VCAM1, VCP, VEGFA, VIM, VMO1, VPS26B, VPS35, VPS35L, VPS37B, WBP2, WDFY3, WDR11, WDR12, WDR5B, WDR81, WIPF1, WIPF2, WSB1, WWP1, XAF1, XPO7, XRCC5, XRCC6, XXYLT1, YBX1, YEATS4, YPEL2, YTHDC1, YTHDF2, YWHAB, YWHAH, YY1, ZBED3, ZBTB20, ZBTB34, ZBTB47, ZBTB7B, ZC3H12C, ZC3H12D, ZC3H14, ZCCHC14, ZCCHC2, ZDHHC20, ZDHHC3, ZDHHC6, ZDHHC7, ZEB2, ZFP36, ZFP36L1, ZFP36L2, ZFYVE16, ZGLP1, ZMAT2, ZMAT5, ZMYM2, ZNF10, ZNF106, ZNF124, ZNF136, ZNF189, ZNF22, ZNF222, ZNF276, ZNF277, ZNF281, ZNF331, ZNF438, ZNF440, ZNF518B, ZNF524, ZNF540, ZNF552, ZNF558, ZNF571, ZNF638, ZNF664, ZNF675, ZNF677, ZNF692, ZNF710, ZNF780A, ZNRF2, ZSWIM6
